Paper: PMC7060242
Source: Rummagene, which extracts columns of genes from supplementary tables. Genes are given as human symbols even where the study used another organism, and not in the table's order.

Column: 41598_2020_61173_MOESM1_ESM.docx-0-Gene; 41598_2020_61173_MOESM1_ESM.docx-1-Gene
Caption: regarding their oncogenicity according to the JAX-CKB38 database mutation classification system (See Supplementary Table **S2**)  Supplementary Dataset 1
Genes (5): MAP2K1, HRAS, NRAS, BRAF, KRAS
